Gene lists read by software from the paper's tables and supplementary files (Rummagene). Names were converted to human gene symbols, whatever the organism studied; row order is not kept.

Genes (5): BGLAP, GAPDH, RUNX2, SPP1, VEGFA
Column: 42003_2024_Article_5795.nxml-Table_1-Genes

Paper: PMC10817896
